Paper: PMC8154672
Gene lists read by software from the paper's tables and supplementary files (Rummagene). Names were converted to human gene symbols, whatever the organism studied; row order is not kept.

Column: v1.xml-Table_2-Gene
Genes (9): AWAT1 KPRP KRT26 ALOX15 KRT77 MOGAT3 KRT2 ABCC11 TCHHL1
